Gene lists read by software from the paper's tables and supplementary files (Rummagene). Names were converted to human gene symbols, whatever the organism studied; row order is not kept.

Genes (17): CEBPB, E2F1, EP300, FOXA1, FOXA2, FOXA3, GATA3, HDAC2, HNF1A, HNF4A, HNF4G, NFIC, NR2F2, NR3C1, SPI1, STAT1, STAT2
Column: oncotarget-08-63620.nxml--Transcription_factors
Caption: of reduced gene expression were highly conserved, with 8 TFs (EP300, HNF4G, HDAC2, NR2F2, FOXA**1**)  Master regulators of genes with reduced expression in Oncopig and human HCC cell linesSTAT1EP300FOXA2SPI1FOXA1HNF4AHNF4GCEBPBHNF1ANFICHDAC2NR2F2NR3C1FOXA3GATA3E2F1STAT2

Paper: PMC5609948
